Source: Rummagene, which extracts columns of genes from supplementary tables. Genes are given as human symbols even where the study used another organism, and not in the table's order.

Genes (13): ATM, BARD1, BRCA1, BRCA2, BRIP1, CDH1, CHEK2, NBN, NF1, PALB2, PTEN, RAD51D, TP53
Column: 10549_2020_Article_5643.nxml--Breast_cancer_predisposition_genes
Caption: while among 839 cancer-free controls, 5 (0.6%) carried a pathogenic variant (Fig. 1, Table **2**)  Frequencies of pathogenic variants in established and candidate breast cancer genes identified in cases (n = 831) and controls (N = 839) in the Shanghai Breast Cancer Genetic StudyTotalEstablished genesBRCA1BRCA2PALB2PTENTP53CDH1ATMCHEK2NBNNF1Candidate genesBARD1BRIP1RAD51D

Paper: PMC7188717
